Paper: PMC12721125 (part 64 of 164)
Source: Rummagene, which extracts columns of genes from supplementary tables. Genes are given as human symbols even where the study used another organism, and not in the table's order.

Column: peerj-13-20467-s006.xlsx-c5_go_v2023_2_Hs_symbols-Unnamed_163
Genes (1009): FBXL20, EREG, TESC, RYK, RUBCNL, CYBA, TMEM109, IFNA16, CIRBP, CHID1, SLC6A9, HLX, POLE3, TACR2, EPHA5, NLRP2B, NEXN, C3AR1, TMEM120A, POSTN, SLAMF8, PPARD, SAMTOR, HTRA2, KLK5, MPDZ, PKHD1L1, DIP2B, LGALS12, ATP1B3, MAP2K4, ERC2, SSTR5, EGFR, MAD2L1BP, TRMT61A, SLC9B1, MRGBP, STRIT1, PMAIP1, MEFV, TERT, NUP107, TCAF1, PIK3CA, HPS6, FOXO3, DAB2, SYNPO, USH2A, HDAC8, PPEF2, PHOX2B, HARS1, CLIP4, DEGS1, JAK2, LATS2, LONP1, NOX4, SERPINB11, PHYKPL, FGF1, NAIP, SFTPA2, NDC80, PRR4, SIK1, THOC5, GCG, TFRC, UBR5, OTOA, C18orf32, PIK3R1, PDE1B, PSME3, DERL2, CLTRN, SYT7, PAEP, UHRF1, EMC2, HSPA8, DPH7, PIGO, MEF2A, PAK2, GPC5, ORAI1, NFE2L2, XPO6, BMPR1A, COL10A1, HOXD4, EEF1A1, PURB, CDH5, CCNO, PIP5KL1, CACNA2D3, KRT85, RAP1GAP2, KCNB2, CAPRIN2, NDUFS4, DSCAM, CDKN3, C1QC, GCNT2, TWF1, OPRM1, CLEC9A, GFI1, SOX10, TUBA1A, GOLGA8A, NR1H2, GPI, OR2K2, TYW2, VAMP4, MELTF, HAUS2, STK11, SOD1, OR2AK2, MYO1C, TOB1, IL38, MTMR9, CKLF, DRAM2, ERCC3, S100A1, RBM14, ZNF830, MAG, SLX4, CAPN3, ITGA7, STRN, HOMER1, OSTC, PRKRA, NLRP6, DONSON, SIRT1, CEP192, DCK, COX18, FOXO1, CCND3, DUOXA2, EFNA5, PTGDS, MFGE8, CENPF, VAMP8, RAB23, IL18, LIN7B, MACROH2A1, RXFP1, DIO2, IGF1R, GPLD1, WNT3A, CX3CR1, LUC7L2, CCR2, COL4A3, DCC, MAVS, CITED1, NME5, SIK2, TNFAIP3, INTS3, YTHDF1, CDK5R2, RHOG, GIP, CNTFR, SMAD4, FGR, CSRNP1, SNX5, CYP39A1, PRKACA, ALOXE3, EFEMP2, TNR, CD244, DUS2, MT-ND1, SNX10, DOCK4, DNAJB9, PDK2, NF2, CD36, RNH1, FOXA3, MKKS, IFNL1, TSPEAR, SLC18B1, DNMBP, GON7, RALY, ITGB3, RPS6KA5, CSNK2A2, HLA-DRB1, KAT6A, ATG4C, SLC39A5, DTNBP1, DRD2, CREBL2, FLRT1, PAK4, CCNB3, SELE, BSG, HDAC9, CFAP43, MAPK10, LIPC, CADPS2, SYT1, SNAP23, STX4, SHKBP1, MT1X, SLC35C1, PCSK9, HES2, CCL11, MECP2, NSMCE3, CPSF3, PKP2, IL2, GJB6, MAD2L2, PPARG, B3GAT2, WWP2, FIGNL1, CLASP1, MSH2, GREM1, F2, SHLD1, NRP1, ATAD3C, CHSY3, TRAF3IP2, CALCRL, STK38, FBXO48, DCN, CCN1, PRICKLE1, HS2ST1, CASP1, FGF2, TARBP1, GOPC, TMEM106A, FOXF2, RBP4, RESF1, GRIN1, RFPL4AL1, HIGD1A, CTDSP2, CDHR5, VGF, IMPG1, XRCC2, SLCO1B1, CDK11A, GPR15LG, RAG2, FBXO43, TPBGL, PDE3A, TGFBR3, RPS27L, GOLPH3L, SLC38A5, UQCRFS1, NCKAP1L, SLC1A5, ATP5PF, MTOR, DNAH9, FBH1, ORMDL3, SERPINB4, TINF2, RSBN1, KAT2B, SHISA8, RGCC, CPXM2, PHLDB2, TLCD2, PLCG2, GABBR1, CELF1, PWP1, SMARCD2, TCHH, FGF3, SLC26A2, MS4A1, MST1R, ESRRA, HES5, SCN10A, BCL2, PTPRQ, RAB5IF, SLC39A12, ING5, NCOA1, HSD17B6, SCN9A, MACF1, CLEC4M, GUCY2D, SEC31B, UNC13B, CNBP, PFKFB2, GUCA1A, OR2A2, GIGYF2, LAPTM5, PHGDH, PTK2B, CIB1, ATP6V1A, CD14, GABRB3, ZBTB20, NME2, IL13, NEBL, ZNF358, CSK, TRPV3, DDB1, LHX2, SLC6A1, PCSK1, MEIS2, CRKL, TAOK2, BAK1, PLXNC1, TELO2, IL15, NEK2, CRY2, TMF1, MMP2, C1QB, SNRPD1, KCNV2, DMC1, FKBP1B, HSD17B14, COLEC12, SLAMF1, COQ2, PLEC, BLM, HTR5A, WFS1, STAT6, LAMA5, NSD2, DCLRE1A, EDN1, PCSK7, CTNNA2, BGLAP, OTUB1, EVC, C1QTNF3, NLRP3, FLCN, DPEP1, WRN, PARP2, PELI1, COX17, KLRC1, FKBP8, PIKFYVE, HLA-A, PARL, SPART, DLG1, EGF, GSTM2, NTSR1, DEFB105A, GNAI1, ATP6V1H, C1QL1, SRGAP2, ROBO2, RELN, CYLC2, LILRA5, DTX4, EIF2AK3, HIPK2, IGFBP7, CFAP144, DLX5, COL11A1, PPM1G, CLDN5, PRMT2, ELOC, CFAP69, HHLA2, METTL2B, B3GALT9, CES1, MTM1, IL5, VPS52, OGT, SAMHD1, MPV17, ERF, SLC2A5, CTDSPL2, ZEB2, FOXA1, INSIG2, CDH8, SH3BP1, CUL5, GAL3ST4, PDCD6IP, CFP, KBTBD7, HS3ST6, EXOSC7, HAUS6, KCNK13, SULT1A1, SNX1, C1QTNF4, FCN1, RIPK3, JUNB, PLPP5, DVL3, IRGC, OR10S1, SRC, OSBP, IDO1, CFAP410, LTF, SLC8A1, KBTBD6, CHP1, CAMK2D, HFE, RALB, ETF1, IL7, NUP35, IL12A, PIGN, CPNE5, CKAP4, C1orf146, CD300LF, TAF5L, RBPJ, DDIT3, CHMP2A, BCHE, ATM, EZH2, RC3H1, TRPV2, IL17A, PALMD, PLCD1, SAXO6, SNAP29, IARS2, PLAUR, UCP2, GALNT2, SIRT4, DGKQ, CORO1C, FZD1, VIL1, HECW2, SPATA22, LGALS1, GPX2, SYNDIG1, SNX3, KCNJ8, DBNDD1, WASHC2C, CX3CL1, PYGB, CAND1, TRIM24, GK2, TNNT1, FBXL2, CGGBP1, GPD1L, PRKG1, GSN, FGFR2, RPL30, FER, PI4K2A, RPS7, SMC1A, HTR2A, FOXA2, UBE2L5, DNM1L, RARA, BTC, NUDT16, VDAC3, TCP10L, MAPRE1, ERCC4, PPM1A, ESYT2, SCARB1, CRELD1, CD80, WAS, KRIT1, FAAH, CNR1, HM13, VWF, AXL, CCNG2, NUP85, S1PR1, SOX17, GUCY2F, LRP6, MYOC, UBXN1, DHX9, PEX12, INPP5F, SLC38A2, GPS2, CD4, ING1, OR2T33, TAS2R13, RCC2, TFAP4, MERTK, NEDD4L, KDM4A, PIF1, PCBP1, P2RY12, EFCAB9, NLGN3, FLYWCH1, TMEM14A, DRD3, EHD1, PFN2, TH, RYR1, CYP21A2, EDN3, CD160, PIP5K1C, TMEM98, PFDN5, CEBPB, DRD1, CENPA, SFTPB, USP37, INPP5E, CD46, IL7R, RAB3GAP1, CBLN1, BICD1, BST2, MSTN, GDI1, RPS20, DYRK1A, PID1, COMMD1, SDHA, CABP5, NPAS4, MDFIC, CAPZA1, BRCA1, GABRB1, EIF3F, SNAP91, LACC1, CDK6, TGFB2, CCDC88A, IGF2, DNAJA1, PURA, DBN1, H4C16, CERS5, NME1, PRXL2A, STIM1, YBX3, LILRB1, DDX18, KDR, GPRC5B, FGF9, GMNN, MEIOC, FNIP2, GUSB, TECR, PPP1R3G, SPSB1, SERPINF1, CRYZL2P-SEC16B, DAB2IP, DOCK10, SLC14A1, CORO1A, COMP, THBS1, KRTAP5-11, SLAIN2, RNF180, SPC24, JMY, FRZB, PRKCD, CD19, TTC21A, GPX1, TAFAZZIN, SMAD3, HMSD, SYP, LILRB2, BTG3, PLXNB1, RET, CD81, VPS41, RIMS2, DMAC2L, LAMB2, SERPINA9, RNF31, CTNNB1, HMGB1, NSUN4, MARK2, PDE11A, VIM, PCK1, LGALS9, VPS4B, MAPK15, NCOR1, TNFAIP6, CAPZA2, CINP, TPX2, LIPA, SSU72, GPM6B, CORO7, RAC2, NOG, CCDC125, IL18RAP, GNL3L, SUPT6H, TBX5, PSMC6, SH2B2, RBMY1D, STAU1, ITGA4, PCK2, EPHB1, DOT1L, PDE4B, CCL19, MLH1, TP53, BMP6, NDUFA13, TULP3, NEFL, ZFYVE27, NPY5R, SIDT2, SLC25A53, GOLGA8H, MAP3K5, VPS37B, MIS12, FOSL2, GLS2, LAT, CLCN6, GBA1, EXOSC9, GOLGA8G, SGTA, SLC39A4, SMYD2, IZUMO1R, HLA-E, PASD1, EPO, IGF1, MET, GPR148, PINK1, BCL2A1, CCR7, TUBGCP2, WDR62, RPF2, CHMP1A, CATSPER2, FXN, KCNN4, ENKD1, NPAP1, TAC1, NKX6-2, WNT2, FBXO7, METTL3, ZRANB3, CORO1B, PHF10, UBP1, PKD2, LHCGR, XDH, CAMSAP3, CECR2, RUNX3, KCNIP1, ATP6V1G3, NEURL1, PTPN6, CHRAC1, PPP2R2B, IDE, POLK, SCN1A, DZIP1L, TYROBP, WNT4, WARS2, ESYT1, HSF1, HMOX1, KCNA5, PDX1, TNF, CDC42EP5, FERMT2, CD34, EGLN3, SHH, CSPP1, RAB19, MOB1B, WDR24, TRH, BMI1, CHN2, TTLL6, ELMO1, CTNNA1, CASP8, SHROOM3, ITGB1, PLXNB3, DDX46, ARF6, STAT5A, RBBP7, SMPD1, KATNB1, DAG1, PTPA, ZP1, ASAH1, FN1, GRM5, PPHLN1, C5, CTSK, PTPN9, CFHR3, VAMP3, TNFRSF19, UCP3, CALM1, RALGPS2, CUL4A, CAV1, GRIA4, GART, SNX6, KCNH6, SLC6A8, RACK1, MAP1A, SPRY3, SETD1B, CCL20, DRC4, P2RX4, KRT28, GSK3B, CCN3, SLIRP, SERPINA12, CBS, CEP120, RHOA, CDC25C, POU2AF1, MC4R, BCL9L, KCNA1, CEP104, IRS1, ZMPSTE24, CHGA, RNASE3, RAB5A, CREB1, NGFR, TREM2, MBNL1, CHRFAM7A, HLA-DOA, PLA2G2E, CLEC4E, SASH3, FBXO11, HES1, CD38, IL2RA, BRPF1, CNOT11, CSF1, STUB1, CDK10, NMB, CYP1A1, CD3E, TOP3A, DLL1, SLC18A2, RNF6, SPTBN2, KPNA3, ZBED6, BLOC1S4, GNL1, NHERF1, ITGAM, TMEM38A, PDK4, GLYAT, BRINP1, GPER1, FFAR3, SNX18, GOLIM4, PF4, SMO, TIMP1, ISL1, STARD5, TAOK1, TUBB4B, ZMYND11, KAT2A, GNB1, NR2E1, RIT1, MRPS35, NR2E3, PRKAA1, DPYS, SGCA, SEC24A, CEP95, FLII, SCP2, IL33, CD44, HOMER2, PGF, ENPP1, ELOVL6, DBNL, KLHL10, FUT9, CEP72, LAMTOR4, TGFB1, PRKCI, CELA1, PLA2G4C, PLOD2, WT1, MDK, CDK7, IER3, PLD2, ZHX2, TMBIM6, SYNCRIP, CHMP3, FGL1, CCT2, SLC34A2, RUVBL2, CREBBP, HOXC9, RDX, CEP57L1, VHL, PMPCB, LDLRAD4, LRRC15, DMTN, CNOT7, HAND2, SORL1, ATP5ME, DNAJC2, ASNSD1, IL6R, BANK1, LRRC26, RAB21, TRIM3, BTK, CACNA2D1, NR1H4, TAF6L, TMEM38B, MTMR2, VPS54, EIF4A3, DOK5, UBQLN4, SLC13A2, ALDH1A1, XCL1, CACNA1E, TERF1, KSR1, ESR2, HDAC1, C4A, SMARCA4, SCCPDH, SEL1L, NPC1, KHDRBS1

Column: peerj-13-20467-s006.xlsx-c5_go_v2023_2_Hs_symbols-Unnamed_164
Genes (1014): LUC7L3, JADE1, RBM15, SHOC2, JAK2, RYR2, SGSH, RPS8, REG3A, HP, CACNB2, YAP1, SYT12, PRKACA, ZNF639, TACR3, RAPGEF2, GREM1, GPAA1, NUDT16, WNT8A, FERMT2, NIFK, MR1, ERCC6, SCGB1A1, CCDC88B, DPP4, CDK11B, USP38, SNX16, TREM2, NSUN5, PFKL, TCIRG1, PJA2, CHD3, COX19, PISD, NOL3, MGAM, BDNF, NRL, EIF3G, CEP112, CRKL, PYGL, CD83, SDHA, CHD7, GPSM1, CELF3, TRIM31, INHBA, LRPPRC, LIN7C, EDN1, DNAI1, C1orf210, IAPP, CDK8, DICER1, C1QBP, LARGE1, GABRD, SEMA3F, IGFBPL1, OR2A25, HSP90AA1, MAPK9, LRRC38, JUND, DDX47, LRSAM1, E2F4, SLCO1B3, DSCAML1, BRINP2, TRAPPC14, NAT10, TOP3B, RAB11A, NPNT, ING2, PPM1A, SDCBP, NGF, EXOSC8, PRKD1, RADIL, VPS53, C2CD5, TSPO, CYP24A1, THPO, ITGA8, LIMK1, PLXND1, BIRC6, EHD2, HOOK1, ID2, PCK2, GPR119, NR1H3, LOXL2, SH3D19, SCN10A, ESRRA, YTHDF1, FAM107A, MINAR1, CHRM1, PIGP, SERPINB1, RTN4, STRA6, BHLHA15, CFLAR, BMP7, OR2AP1, DMRT1, AVP, RBFOX1, DBNL, PML, CCNE1, ICMT, CPNE1, EDNRB, HDAC2, PADI2, GOT2, SOD2, CTNNB1, UNC13C, SNAPIN, TNF, SDHAF2, FST, GUCY2D, SLC20A2, RHEBL1, DGKE, TEN1, RANGAP1, ESR1, LSM14A, NDUFA2, SIRT1, RPS21, SETD2, PELI2, TAF6L, HES1, TMEM14C, CFHR4, WRNIP1, ATP5IF1, IGF2, PTPRA, FABP1, CSH1, DCLK1, POLE4, IHH, SELENOP, ZEB1, FGFR3, CALR, UBXN1, CPN1, GABRB2, TOB1, DDX21, HTR2B, SYK, OLFM1, STRN4, TRMT13, CTSA, SLC2A4, VAMP7, NXN, KHDRBS1, TNFRSF14, PF4, RABGGTA, SIRT6, RAI1, MAPK11, DNM2, GHRL, SPAG5, DCLK3, NPPC, ATP5MF, SLC25A6, TEX14, GATA4, CNOT2, JUP, MSTN, TTC21B, MDM2, FOLR1, CAPZA3, STYXL2, EZR, CXCL10, EIF4ENIF1, SPTBN4, TMTC3, RHOA, FEN1, RARA, CRADD, SMCP, TBR1, SLC34A3, ATP2A1, SMO, MRNIP, IGFBP7, PFN3, SALL1, SNX9, PPM1F, PRKACB, DUS3L, BTRC, ZP1, CNOT7, PRPF8, EPHA6, SNAP25, CD40, SOX18, KAT5, RIT2, WDR24, RANGRF, FBXO5, PLXNB2, GOLGA8B, SPATA46, PPP4R3B, TICRR, CUL7, PARVG, LAT2, SPACA7, FOXA2, METTL14, LHX8, YARS2, KCNH7, HOXD8, DAXX, TAC4, PIK3R1, PHB1, MLH1, HAUS7, FOXO1, MVB12A, TUFT1, KAZN, NPIPA1, EPHB2, CHUK, CDK10, CLEC7A, SFTPB, CLTC, SLC38A3, CEP70, CCR3, GUCA1ANB-GUCA1A, CBY1, EGFL7, CPLANE1, DNAJC21, STX4, MEX3C, PFDN6, FMN2, DRP2, GSK3A, IFI16, GPER1, SDR42E1, CD44, SPSB2, FOXL2, CITED2, DLL3, PLEKHG6, NOD2, GOLGA8H, CX3CR1, CRYAB, TACR1, HACD3, CFAP157, PRMT3, NCK1, KEL, LGR4, ZBTB7A, PPM1H, ECH1, CD1D, JCAD, NBR1, GIPC1, TESPA1, CTDSPL, MFAP4, GNL3, CD86, OXTR, ERBB2, GRWD1, TRMT61B, SNX12, CDKL3, CSF1R, INSC, C9orf78, CD3D, CD34, DOCK5, CLASP2, ZP3, KCNA6, CHMP2B, MSH2, CALB1, ELOVL7, BPTF, TTLL9, OTUB2, FBXO3, CCAR2, SPC25, COP1, C1QTNF9, CSE1L, DSTYK, SNAP47, WASF2, MEN1, ERRFI1, IDH1, BARD1, TDP2, SNX33, GLI2, NCOA2, PLCE1, ZPR1, PARP6, CCNH, FOXB1, MYO1C, C2CD2L, SLCO1A2, CP, EFNA5, SLC39A14, FGF10, SLC16A1, CLCC1, GUCA1B, SMAD4, RPL31, PIGO, MLC1, CIT, HASPIN, PKHD1, GJA1, OSBPL1A, ROBO3, HAVCR2, HLA-F, POLL, ELP1, IST1, HEG1, GREM2, NUP133, TULP3, EDNRA, SGIP1, SLC39A6, PIGW, NKX6-3, RBMY1B, PRNP, TFB1M, HMCES, CCDC25, RIMS3, SLC7A5, C5AR2, MAPK3, LILRB1, COL13A1, CNTN2, MKKS, C4B, PPM1B, CREB1, DNAJC10, F3, DRD4, TP53, CCN6, ATG4D, SCAF4, HS6ST1, RDH10, TMEM161A, DGKZ, ITPR1, PDK2, SMARCA2, FOXG1, SLC30A2, NES, PCSK1N, TRIM46, RNF111, WRAP73, EXOG, CUL4A, SEPTIN1, SSU72L1, MCU, LMO1, RB1CC1, FFAR4, DCLRE1B, P2RY12, ZP2, ATP13A2, CKS1B, NDRG2, BCL6, ITGB3, NCOR2, UFM1, FXYD4, PRKN, GPRC5B, RHOJ, SF1, DUOX1, HS3ST1, SNRPD2, KMT2D, CCL2, NFIB, FZD2, TGFB1, PER2, GLI1, LY86, PLCG2, GSTO1, PTPRC, CNR1, ZNF622, GNB2, TCP1, TIRAP, NUS1, FBXO45, HYAL2, KCNA5, DCC, SPP1, TNNT2, RPS14, CRACR2A, GRID1, IGF1R, STX7, PEX13, LIAS, SMC2, PLS1, FGF8, NLGN1, FMR1, VPS37C, PIPOX, B3GAT3, G6PC1, PID1, SLC38A6, MARCKS, PRRX1, CACNA2D4, SCN11A, SBDS, CECR2, RUFY3, ZAP70, METTL3, KGD4, EIF2AK3, HDAC9, SLK, LAMTOR5, DPEP2, SERPINB9, TAL1, IL12B, EIF5A, RNF185, LILRB3, FNBP1L, KCNA2, SPAG9, JAG1, HOMER1, CHPT1, VEZT, PFKM, HLX, KSR2, FLOT1, BCL2L1, TNFRSF1A, SLC35H1, MED1, SMAD3, SVBP, CYP1A2, DEFB105B, SLF1, CCNP, CEP135, PHAF1, CDK2, C1QTNF12, IGFBP2, GPR35, GCLC, TREX1, KCNMA1, IDO2, IL9, HOMER3, GPR183, HSPD1, KLRC2, BLOC1S5, SRGAP2C, HRG, SLC6A14, NUMA1, TGM1, NDUFS5, EXT1, ITGAV, IL7R, PLOD3, PKD1, GTPBP4, IL17F, NRG1, LPAR5, MT2A, ROBO1, BMF, NPHP3, DNAJC30, CCL19, IMPG2, SOD1, NRCAM, CERS6, INPP5J, PPP1R10, LEP, MMP14, NOTCH1, SOX9, PTEN, CIDEA, PLA2G4E, PTPRO, KBTBD8, KRT3, PTPRT, VSIG4, COX11, CCND1, HMGB1, ESYT2, FGF20, VEGFA, SHC1, KAT2B, SELL, CAPZA2, CAV3, TMIE, RERG, CDK5R1, CFAP44, DMTN, SULT1A2, VMA12, CSNK1A1, ERFE, PLA2G2F, KCNIP2, CASP10, IL6, NCR1, EVPL, FYN, IL1B, ATP6V1H, CNR2, MT-ND3, IL21, WASL, B3GAT1, SLC39A5, IFNA17, WNT3A, PNKP, GLUD1, FERMT3, USP51, PDE4DIP, RIC1, WNT10B, PBX1, MOB2, SHMT1, DKK1, MKNK1, SHLD1, CCT3, DRD2, CDH5, PENK, NUP50, CLDN6, CREB3, CT55, CTDP1, DROSHA, C5AR1, LIMCH1, JPT2, GALNT3, ECE1, RET, CD300A, DUOXA1, EIF2B1, TUBGCP3, BRCA2, HSD17B7, CHMP1B, TLL2, BMPR2, HGF, RECK, SFRP1, MAPK14, NNAT, BMI1, GPD1L, SHISA9, COL11A1, CELA1, MBNL2, GUCY2F, RAB7A, USH1C, NTN1, TWF2, NKX2-5, GOSR2, EPHA1, STAB1, GABRR1, RACGAP1, MEIOSIN, GALE, PARP1, BSPH1, CNOT9, XPR1, GPATCH3, PEX5, CPNE6, PIP4K2A, LIPE, BTG4, HES3, VARS1, CD9, MAP3K7, CARD11, HIGD2A, CDT1, HSD17B6, ATP5PO, FKBP1C, YBX1, CORO1C, CHGB, PHIP, PDE1A, FCHSD1, CD180, SAV1, DOCK11, IL15, FOXO4, MYO5A, VILL, CENPF, ESRRB, KCNC1, CHD5, CD33, PTK2B, RNF168, HOMER2, FBXO6, IL23R, EMC3, LCMT1, SERPINA1, CYP3A4, PI4K2B, KLK7, TNFRSF12A, SLIT2, CDHR2, HARS2, HLA-DRA, UQCC2, ROCK1, TCAF2, SGMS1, CISD1, KCNK15, HSD17B4, RC3H2, NOG, KRTAP5-2, SLC9B2, RFPL4B, RBMY1E, XPO7, VAPB, ZNF212, ARFIP2, FBXO9, MTMR3, GPRC5C, SLC46A2, PRKCE, MAP3K1, NFKBIA, COPS8, LMBR1L, PAX2, IL13RA2, CAND2, ATP6V1B1, CNTNAP2, WDR59, TGFBR2, HLA-A, MYO1D, SUPT6H, MACIR, CTSB, IRS2, TBC1D3, TRIM10, CPZ, SOCS4, HMGB2, RAD51, IL2RG, SHH, ASAH2, SPHK2, OXSR1, TAOK3, EIF4A3, TBXA2R, POU2AF2, NR2F2, CELF1, NIN, HAUS3, HLA-B, C21orf91, SERPINB12, CAPRIN1, PLPP6, PPP1R16B, DPF1, TOMM70, VPS13A, FLII, CLECL1, TUBB2B, TIMP2, DTX3L, DAO, CYLD, FOXO3, SETBP1, BCL10, MPV17L, WNT5A, PLXNC1, UFD1, CFAP418, TFAP2A, CAV1, TNFSF10, STRN3, SLC4A5, KIT, RNASE4, THBS1, CSDE1, SLC13A5, PGLYRP1, CACHD1, PRKDC, DLX6, SH3BP1, ASPA, FZD1, MTOR, ENKUR, CENPH, ATAD5, KISS1, AMACR, RALA, TRPV4, RELA, PHF13, DNAJB2, IL20, GRIN2A, VPS11, OPTN, TAB2, KPNA4, TLCD3A, PIWIL1, KHDRBS2, KRT86, KATNBL1, CSRP3, BAP1, CARMIL1, C10orf90, TMEM38B, DAGLA, RPL10A, LRPAP1, CRTAM, CRISP3, DUSP1, TMIGD1, CD3G, BMP2K, HUWE1, MISP, GPR149, FLNA, H2BW1, PTPRN, SHLD2, CEP20, GPAT2, FPR1, SYNPO2, RBP1, PDPK1, OR10T2, DNAJA1, STAU2, CXADR, CEP97, GCDH, RHBDD1, VPS35L, NPC1L1, EGF, LGALS13, SAP130, CCL21, SMYD3, BTC, GM2A, ALDH1A2, RAB27B, EGLN1, THOC1, LGALS3, DIP2A, AZIN1, OR2T34, SIN3A, CFTR, GRN, NLE1, SERPINF2, MT-ND2, DBNDD2, CATSPER3, CLCN7, DOK6, TRABD2A, SUMO1, PARP3, OR51E2, ERCC4, NLRP3, CLASP1, COL8A1, PLA2G1B, PITX2, DNM3, DEFA3, THAP11, TERF2, MAL, ST8SIA2, P2RX1, EXTL3, ESYT3, EEF2K, CAMK2G, KHDC3L, GPR65, GPATCH1, ZPBP2, TGFBR3L, HACD1, MYC, CACNA1F, TMBIM1, TWIST1, OAS1, MAD2L2, SYT1, H4C2, PPARG, KBTBD7, FCN2, METTL1, CLEC4G, FOS, CIZ1, WWP2, DDR2, RAB1A, JAK3, GK5, CBFB, SHROOM4, FBXW7, GLI3, C1QC, YTHDF2, CCN3, NME8, CALHM1, INPP5F, SCX, PLEK2, FGFR1OP2, DCTN3, WDR47, IRGM, PIRT, CHMP4A, HOXD10, RPS3, ZNF451, CDH9, SMARCD3, RARB, XIAP, MAPK8IP1, PARP14, SC5D, CIC, FGL2, OR2L13, TECRL

Column: peerj-13-20467-s006.xlsx-c5_go_v2023_2_Hs_symbols-Unnamed_165
Genes (1012): ROCK2, ARFRP1, MKI67, PARP9, VARS2, WHAMM, KCNC2, NTN1, CDK14, CPNE6, GNG4, OR2A4, ZNF675, SOX30, FZD3, ZNF207, RABGGTB, RUFY3, ZNF703, KATNB1, DMBX1, IL17RB, TUBGCP2, YWHAG, CENPS, CLNK, BMP2, NRP2, VMA22, SHLD2, LRP1, EGLN1, MAP4K2, MBNL3, CXCL12, DGKI, BRAF, NDUFA9, GPLD1, GRHL1, DES, GPT2, UCHL5, RIMS4, SLC12A6, PDLIM5, TOMM20, NELL1, WDR45, SAP30, IL36B, GHRL, CCNI, SPATA13, SLC32A1, CPLANE2, CACNA1G, CENPA, MIDN, MKNK2, SCAF8, CRLF1, CALHM2, KCNH8, XCL1, PISD, SOCS1, CDK5RAP3, AZIN1, PPM1J, GATA5, RGS2, CRIPTO, KAT7, AZIN2, LILRB4, SPHK1, KIAA0319, NUP54, MGST1, BLOC1S6, KIF5B, VAMP8, EYS, CACNB1, NR4A1, ERCC8, KCTD10, NUP153, CNOT12, ASPG, VIL1, BAX, GUCY2F, CITED1, TWIST1, ISL1, PIM1, CAMK2N1, FTO, MSH2, FMR1, TEK, NRP1, LIAT1, UQCC3, TBC1D21, NGF, MDM2, SORL1, HSF1, METTL13, SLC1A1, CLDN7, CBL, CACNA1A, SIRT6, WAS, CRYM, ATP5MC1, CAV3, TMPRSS3, WNT9B, VPS37B, HABP4, WDPCP, CEP63, TP73, YBX3, GIP, SNAP25, SYNPO2L, GLUD2, SDK1, CCR2, CCT4, GSTP1, SNCA, CTDSPL2, GRIN2B, CLIP1, BMPR1A, EXOSC9, KRT1, BTN2A2, SERPINE2, CFAP47, ESYT3, PYGM, UHRF1, ATM, MBD2, PAEP, EDN2, BLTP1, NPC2, HMGB1, IFRD1, LIMK2, LRP6, RC3H1, MUL1, SNRPB, SPSB3, HSP90B1, MRPS5, P2RX1, DSC1, PEX10, EIF4A3, RACGAP1, WNT11, CHMP4B, GALNT4, FOXK1, IL18, CDC50A, NQO1, RNASE6, C1QTNF3, DNAI2, MAEL, WNT5A, RAP1GAP, TRIM58, BRCC3, CYP1B1, DNAJC24, TENT4B, CLASP1, TUBGCP4, CD300LF, TP53, SH3RF1, ATP5MG, RAB10, CHPT1, CD4, PGLYRP2, NUMA1, THOC5, RTN4R, ITGA9, OCA2, POLG, C9orf72, REG3G, LEPROT, SGMS2, TF, OR2L2, PRPS1, IFT38, SPART, NFATC2, WNT10B, NAIP, HOXA5, PIKFYVE, TAF1, DUOXA2, HPN, DIMT1, TSHZ3, CAPRIN2, RBP2, DTNA, KRT31, PIGP, ESR2, MSTN, SMG1, TGFB1, MAPK12, SEC24B, CDK5RAP2, B3GAT2, HMX2, MPV17L2, DTNBP1, PMM1, FRMD7, HOMER3, GNB3, SLC3A2, HACD2, NPHP1, CAPZB, OVOL2, MED28, NLRP6, NPPB, PIBF1, RPS9, MMP14, FCHO2, ZNF639, CMPK1, MGRN1, MED12, IFI16, SPDL1, RHBDD2, TRPC5, YTHDF3, GJB2, IGF1, TGFA, BCR, SYT10, CDK1, CETN1, MAL2, SACK1D, CPT1C, CCND2, DCC, FGF16, SERPING1, HDAC2, TNNT3, OAS3, FCER1G, CTCF, ZP2, EXOSC1, MMP3, ID4, MMP16, CCL24, ESRRB, VEPH1, CACNB3, IHH, THBS2, PIK3CA, SNRPD3, KNL1, SOCS5, VPS37D, MIA3, MSH6, DCLK1, AMBRA1, DHX15, KHDRBS3, RDH10, GPKOW, CFAP161, RIGI, LBX1, SHMT2, ZC3H12A, CRISPLD2, MICU1, ITPR2, GPRC5D, DUSP10, CD46, SIK1, DRD5, CCR4, NODAL, DDX3X, IL1A, MLST8, DDR1, DLG4, MARCHF2, ECHDC1, CLEC5A, PTPN2, CFTR, DRD2, GPR88, FGG, FGF13, KRT9, OR2T35, POU2AF3, CXCL10, HSD3B1, HELZ2, RNF19A, SLC38A7, PEX14, TLCD3B, CDK2, SNAPIN, DNM1L, SIRT1, SWAP70, NPHP4, FCGR2B, KIF17, HRC, RBM15B, LHCGR, UCN, MYO5B, MAK, CAMK2A, VPS72, PTPN6, CSH2, P2RX2, HOXB9, TADA3, CPA1, FLOT2, DCLRE1C, DOCK11, CCDC88C, NPTN, RELA, BMX, RPS6, LGALS14, PREX1, LRRTM1, MOV10, GHITM, KIF22, ITGA8, HLA-DMA, CCN4, ICAM1, GLMN, TG, SUN1, GABRB3, PRSS2, TGFB2, XRCC1, CSF1, SMAD7, TNR, HAUS4, TGM3, GPR119, SERPINB13, FBXW2, PLXND1, PDHA1, MYOD1, SMO, PLCB1, CLEC9A, KCNK16, DBN1, FGR, TRABD2B, TIMP4, CD47, SLF2, FOXC1, GABRE, NUDT21, CHD8, GIT1, DDX23, ENO4, H3-3A, IL6ST, PLSCR1, RFWD3, GCK, SNAP29, GPR158, RBM4, NUP88, GNL3L, CXCR5, HAUS8, EDN1, MAP2K3, TRAT1, PTPRC, ITGB3, CDK9, FAM110A, MAP3K14, CPS1, SETD3, EFNA5, EXOSC3, PKN2, FGFR4, INHBC, CEP250, RAB6A, EPHA2, FLCN, HPGD, CCNQ, CEP120, CD84, CD44, IDS, TRIM33, COX19, SLC28A1, DUS4L, CD36, PFN2, XIRP2, UBB, PADI2, LTF, TRIM32, KIR2DL1, SCN1B, LGALS9, FOXO1, MAP2K1, PYCARD, CTTN, INSL3, PEX2, SNX17, ATP2A2, LILRB2, SCN1A, COL13A1, TBX20, FLNA, C1QL1, GOLGA8J, PYDC2, MOB3A, PDK4, SHANK1, RAD51C, LMO4, KCNA7, PI4KA, LPCAT3, VPS13A, CELF4, CARMIL1, STK11IP, CCNE2, NME6, EPO, SMUG1, ROR1, IRF8, VSNL1, PSEN1, PACS2, RPS15, RGMA, CELA2A, HLA-C, LAT, CHD4, RRAD, TRMT9B, ZNF335, MTMR4, CERT1, PIH1D1, SAE1, CAPZA3, RYK, CHMP3, RARG, SCRIB, LYST, ASAH2B, IL12RB1, KANK2, CRLF3, TIMELESS, TNF, SDHB, COMP, CUL3, IDO1, LGR5, NOS2, GCLM, KLRC3, DOC2A, METTL16, C3AR1, PPIF, ENO1, IL7, INHBA, SNAI1, DRD3, GPS2, TFB2M, SLC30A3, SLC35D1, PLXNB3, GPER1, CCL22, EZR, TRADD, USP39, CALCOCO1, CYP46A1, TICAM2, SHLD3, MEIS2, DAB1, TNFSF18, ATP6AP1, TBX1, ITGAV, PARP10, GSK3A, MT-ND3, CACNG7, EXT1, BRINP3, TERF1, USH1G, CENPI, RYR3, SLCO1B1, CDH23, PCSK4, CXCL13, KCNA3, C8orf44-SGK3, INPP5K, SH2B3, EMC4, PIP4K2B, F2R, LARS1, BARD1, CDON, PLPPR1, RASA3, FOXB2, DEFB106A, SMAD1, G6PD, STAP1, SMAD3, FAS, COPS5, PFN4, CDC16, YPEL5, RNASEK, COPS3, MAPK8, PPARGC1A, FUZ, PLEKHA3, NOL6, EGFR, GAA, RAP1A, HSPD1, HSPA8, KRTAP5-3, H4C3, GAS6, ENTPD6, NME3, LRCH1, LYAR, MYO5A, SEZ6, EIF2S2, CNOT3, GRB2, NGFR, IGFBP5, SDR42E2, HAUS1, TFAP2A, DDIT3, SOX8, HLA-DRB1, DEFA4, DNAI3, NABP2, BTK, CARMIL2, RASA1, CTSD, FOXB1, IL33R, JUN, TERF2IP, ZP3, SH3GL2, OR2AT4, PAXIP1, STX1B, PIGQ, PARVA, PDLIM1, CLASP2, IFNA2, SPESP1, FBXW5, PALB2, RSU1, PLA2G3, CDHR2, MT3, SLC39A8, GPNMB, SFTPC, RBFOX2, SLC16A10, SOX10, CITED2, INHBB, LPAR1, SIRT7, KDELR1, METTL5, HS3ST2, BECN1, SPN, SYNM, SIK2, RBMY1F, CCL1, RPS23, HDAC3, MVB12B, EHD4, EXOC1, IL20RB, PHETA1, CD274, PLEK, BID, ELAVL1, DLC1, RNF169, C15orf62, TRDN, FGF9, PIK3R2, GRB10, CDKL5, PFKM, CHI3L1, LRRK2, SLC7A5, PPP1R15A, SLC4A2, CD34, DDX49, PLOD2, SSU72L2, COL11A2, MTDH, NMU, BTBD18, HSD17B6, CCL21, CA12, BMI1, EHD1, JMJD6, PDGFD, TSLP, GPSM2, NUP62, CSNK1A1L, PDE1B, ORAI1, SKAP1, SLCO1C1, FHIT, FBXO7, NDRG4, RAB21, SPATA22, POFUT2, GLI3, DTD1, IRGQ, C1QTNF1, TMED2, DTL, PTPRN2, LRRC52, CKS1B, CNTF, SPRY1, KIF11, GRHL2, IGF2, SPTBN5, IL1RAPL1, SIN3A, DCLK2, PRKACA, LY96, PPM1B, RAB1B, NF1, POLM, HAS2, RNF213, PCSK2, CTNNB1, NIN, CHD7, DNAJC3, FOXC2, CPNE5, MRLN, DPP4, C3, SEMA3A, DBH, FBXO4, RBBP4, HIF1A, EIF3H, RAB8A, ESRRG, GLIPR1L1, GRID2, MAPT, STX4, SLC38A4, PIWIL2, FCHSD2, OSBPL2, SUPT6H, CHGA, FOXH1, STAB2, DNAJC6, HEXIM1, CPB2, FOXP1, TIAM1, CENPE, XPOT, CYRIB, RHOB, TRMT1L, CEP295, PIK3R1, TFE3, JAGN1, UCP1, SELP, CD3E, ZDHHC17, DXO, IL24, EDNRB, STX12, COL8A2, JAK2, OGT, GNAS, TUBA3C, CDC25A, ELP2, THNSL2, HLA-G, SRC, DSG2, OR10V1, HCRTR1, TACR1, UQCRH, PRAP1, EPHA7, PKHD1, TIMP3, HPCA, FRAT1, NR1H4, FKBP1A, PLS3, CHMP2A, METTL17, FLOT1, ATP7A, SMARCE1, VSIR, NOS1, HES1, CTNS, COL2A1, ROBO2, COX20, REST, RPL32, HSD17B2, IQGAP1, WT1, NR1D1, ESR1, NDUFS6, IKZF3, CCNT1, IL17A, GALK1, SOX15, DIS3, ERRFI1, DOCK2, TGFB3, PRKCG, TNFAIP3, SCD, VPS54, KDM6B, CISD2, GZMM, LIPF, PLCG1, HESX1, IDH1, DLL4, RPL11, PAFAH1B1, SLC9C1, PIK3C2A, COL18A1, CHRM5, RPS6KA1, CLCF1, SLC38A1, HTR2C, ELL3, SCX, CIITA, CSNK1D, FAH, METTL3, JTB, CLCN4, EMP2, ATP6V1B2, CEACAM20, NAV3, DPF2, CTRB1, ERN2, CDK5R1, RNF186, HCK, CKS2, CD209, TREM2, CLCNKA, TNFSF15, FGF2, PRKD1, CAPN3, LOXL3, NUP160, TPI1, CHRM2, PIAS3, HAMP, B3GLCT, SLC16A1, SRF, GRSF1, NKX2-6, PLS1, JAG1, CASP2, SGK1, CYP26A1, PTPRB, BCL2L10, NCR3, PCSK1, DUOX2, KITLG, EGFL6, SETD1A, SNX9, PLAAT1, FCN3, HSPA1A, PRMT5, POLA1, PRKCA, NDUFA3, SAP130, DMRTC2, SYNE2, SNAI2, PLPP6, CREB3L1, SULT1A3, HSD17B8, SORD, PEAK1, KCNN2, KPNA5, CERS6, CREB3, PER1, IFT56, SMC4, TNFSF10, KCNA1, SEPTIN12, FGF8, KANK1, CCAR2, CATSPER4, HES5, EIF2B2, TAB3, COL1A1, BOK, SERPINB10, KAT2A, SPC24, CALB2, MSH4, CUL9, FSCN2, DRD1, EPHB3, SYNJ2BP, ALDH1A3, TFAP2B, PFKFB2, ITGB1, GUK1, CBLB, CFHR5, PPM1N, CREBL2, ATG7, HAND2, KCNIP3, FMN1, CFDP1, PKD2, CSNK1A1, GPR15, TAF9, POU2AF1, LDLR

Column: peerj-13-20467-s006.xlsx-c5_go_v2023_2_Hs_symbols-Unnamed_166
Genes (994): MSX1, CDK4, IFT70A, NFIL3, NTNG1, FOXI1, SIRT7, VAPA, RBBP7, NDRG4, PIK3R2, NR4A3, TUBGCP5, RGS2, CSF2, PLA2G1B, RPS19, NPR1, CHIT1, TCP11, METTL3, NUP58, HTRA2, PPM1D, TNFSF4, DNAH1, DTNBP1, WNT4, SLC38A10, SLC3A2, LEF1, CDKL1, PICK1, PLAA, CD24, PIK3C2A, OR2A42, TGFBR2, ENO1, TAFAZZIN, FOXM1, MAGI2, SERPINB11, DHX36, YWHAZ, CASP7, FZD5, VTCN1, CASP3, SLC30A5, FOXK2, CALHM3, OSBP, FGF7, STYXL1, SCD5, CALCOCO1, MSN, TP53, CPA2, SERPINH1, HSPH1, RBMY1J, FURIN, KDM2B, CREB3L2, MAP3K14, STON1, CITED2, FGF9, PMM2, GPR150, SYT11, RNF19B, GOT1, SOCS2, CITED1, GPM6A, EZH2, KRAS, URB2, NOS1AP, DPYSL3, CEBPA, DPF3, GALNT5, FLCN, CD36, DTNB, CCNF, CXXC1, SON, RABGEF1, CORO1C, TICRR, RB1, RASA2, CCDC66, TSC2, RAE1, SPAM1, FSHR, TGFB3, NUSAP1, POU4F2, WARS1, SCRIB, CKS2, SRARP, FCRL3, CASK, TFRC, LHX1, SNX5, TWSG1, ATP2B4, ZP3, CDSN, OR10W1, IGSF8, NF1, DRD2, INS, DUSP12, MFF, TBX3, SMAD3, TAOK3, DEFB106B, CCL11, PIGS, WASF2, CCR5, NASP, FGG, DCC, DCLK3, NAF1, CLPS, CPN1, ECHDC2, GRHL2, COL3A1, PLEKHA4, FUBP3, SDHC, HPR, RNASE7, SPACA1, CYP4A11, USP4, C5AR1, TMEM59, RPL14, PARP11, TPM1, STX6, DMBX1, CDHR3, ATP5MGL, RICTOR, GRP, RLN1, OPN3, KCNA2, TRIB1, ROCK1, CRH, HAS1, CPT1A, KCNA5, DXO, PLA2G4A, CYP26B1, THRA, EPHA4, SLC52A1, PLAAT2, ITPR1, C1QL2, LRRC32, TBXA2R, HSP90AA1, NUP37, CLSPN, GOLM1, CTCFL, SAP30L, CACUL1, PTPRC, ROBO1, CLGN, CAPRIN1, NSD2, RPSA, NOTCH1, OTUD4, GABRG1, CAMSAP3, EIPR1, MAPT, FASTKD2, ESRP1, NDUFA5, MAK16, LYN, LGR5, XKR4, ESX1, LY6E, PDHA2, C5, TUBG1, CLXN, EIF4A3, PIGQ, GPR108, CTRB2, HEXA, REST, SNCA, FGFR2, H4C4, DDN, CTNNB1, ZW10, NME4, HSD3B2, MTMR6, TBC1D7, HMBOX1, RIPK1, FOXL2, ALDH1B1, PRAM1, LMCD1, H3-3B, KDELR2, PAX6, CHAC1, CP, BRD1, CABP4, FOXC1, KIF19, BCL2L11, IL2, C1R, CX3CR1, RTKN, MT4, OPA1, FXN, IFITM5, PLCG2, EFNA5, DLG4, GTPBP4, CDC20, LATS1, CD38, THBS3, RC3H2, PLP1, POLR1B, LACRT, NUP155, NRXN1, COL1A1, YTHDC1, CLU, SNX9, SLC1A2, C1QTNF12, WAS, STX3, MAP1B, PDE3A, CHRM3, PRKAG3, TRMT2A, SHANK3, GRHL3, TUBB3, DNAJA3, CCND3, SULT1A4, CCT5, GOLGA4, TRPV2, NRM, HDAC4, DLX1, TTBK1, SEC14L2, CELF1, FHDC1, FGF18, LGALS16, HS3ST3A1, KCNAB1, TWIST1, MIB1, PHETA2, HAUS5, ESM1, MAP3K2, IFI35, DRD4, SIRT1, SFTPD, ZBTB14, PENK, DCDC2, RBP5, STMN2, MMP8, CCNT1, CDC25C, SPC25, CLDN8, ATP10A, TMEM163, SERPINA5, UTF1, SLC12A7, FGF23, RHBDF1, EGR1, MIIP, CPNE6, LRRC19, CHMP3, GABRG2, CD40, PURB, ZC3H12A, PGLYRP3, FAM107A, TNMD, PIK3CD, DEFA5, MMP2, NTRK1, DLG1, LIG4, DAB2IP, HSPB1, SYF2, OR2B11, DDX24, FMN2, PAFAH1B2, RAB23, H2BC11, FOXA1, RNF4, CFTR, NR0B2, AZU1, PIK3CB, ELOB, SNAP47, NSD1, GOLPH3, TACR3, FER, THBS1, LTA, VPS39, IL7, CHMP4A, HMCN1, SLC38A5, POU2F1, CLINT1, PPP1R15B, ARK2N, IQCF1, LRP1, IGFBP1, CD47, CAMK1, CSPG4, SLC28A2, FITM2, HFE, MACF1, LMTK2, NSL1, TGFBR3, LRP6, IAH1, SPAG5, TRIM34, NLRX1, CR1, IGF1R, AZIN2, CAMP, SETD4, MARCHF7, SDC4, SNF8, GPAM, SEMA3B, DNAJC25, DTL, KCTD13, JAK2, IST1, GRSF1, PRKD1, MAPK8IP1, PLA2G3, CFAP54, PREX2, PRMT6, FBXO42, JAML, CCR3, SLIT2, PINK1, CFL1, PYCARD, CCDC92, P2RX4, UFL1, CLEC16A, SNAP23, ARHGAP35, DERL1, TRIM41, SCN10A, CA2, BOP1, CFAP20, TRPC1, PIDD1, KRT6A, KPNA3, RDX, DDX11, IFNA21, KDR, PRKCQ, CUL7, PMS2, ITPR3, ZBED6, FRAT2, RPS24, GCKR, SPA17, DOC2B, MAPK1, GLMN, HLA-DMA, GABARAP, GNB4, PPIA, PITPNM1, MYO5A, CENPT, GKAP1, CAV1, GPX1, COX4I1, LHCGR, SLAMF1, SEMA4D, SPRY2, BOD1, SNX18, CMPK2, PEX5, DDR2, IL9, SLC4A8, CCR1, TEK, DNPH1, SNRPE, BBC3, RNF186, CGAS, EFEMP2, FBXW8, SLC25A22, PSMD14, ITGB5, SYNDIG1, CD74, CBLL1, KCNQ1, USH2A, RPGRIP1L, TLCD4, CDH5, WNT7A, CELSR1, SAP30, PKP1, DAB2, CD3G, SIGMAR1, BMP5, THRAP3, SSU72L3, BUB3, PRTN3, HAVCR2, ATP7B, PARVA, SOCS1, GATA3, KRTAP5-4, CXCL17, KCTD17, KRT32, PM20D1, DUSP10, MELK, LRRC55, IGSF11, CSNK1D, CHD5, IL1B, FOXO3, GRIN2C, RPL34, TEP1, MTBP, SLCO1B3, DCT, FOXF2, CCDC88B, ELAVL4, TBX21, MLXIPL, SDK2, CHL1, FMR1, SERPINB2, CTSH, SPATA17, UCP2, CPS1, KLRC4, TRMU, SPINK1, RAP1GDS1, CAPZB, PTPN22, ODAD4, CYP26A1, B3GNT2, TRAF1, TGFB2, ZIC1, CCR2, LDLRAP1, NT5E, CLOCK, MTMR4, DMRT1, FANCD2, LIMK1, CLNK, EXTL3, BIRC7, HAX1, TRUB1, DNM2, HACD3, INHBB, EHD2, TGS1, MAJIN, FGL1, NKX2-1, MAPK13, EMC6, HAUS2, RBFOX3, CSK, SH3RF2, OR2T4, BICRA, UQCC2, PLEKHG3, GPR35, GAA, MAS1, RARG, DDX5, KEAP1, KCNIP4, CDK15, CDKN1C, POF1B, PCSK4, CYLD, PLEC, GABRG3, ITGB1, GNAT1, TCN2, ATF2, MALL, MT-ND4, PLPPR2, DIS3L2, GOLGA8K, SPICE1, ATP2A3, GRID2IP, FEN1, KLF15, IL1A, SOX2, EIF3I, CHD8, PARP1, PLG, HLX, NVL, IL10, TXLNG, HSD3B1, RYR1, SETD1B, TMEM100, METTL6, HTR5A, RNF20, MFSD2A, PHLDB2, HMGCR, ITGB3, MSH3, DAAM2, FGF8, PEX12, SIX1, OR2L3, IDUA, PPM1K, RPS6KA3, CARMIL1, SRC, IRAK4, F2, KRTAP6-1, HTT, PPARGC1A, ZP4, BMPR1B, SAR1A, PPP1CA, CDKN1A, CSHL1, HAP1, SERPINB12, CACNA1H, BRIP1, CREB1, KIF12, SGPL1, CNTFR, FRMD4B, PHACTR1, ZFPM2, PIK3R3, ESRRG, OASL, DSC2, HRG, WHRN, UQCR10, NOG, NTRK2, KAT2B, IL4, EFNB2, FAM110C, TREM2, RAB27B, DTD2, CHMP2B, LINS1, GPR135, TLE1, PDCL3, LILRB4, HENMT1, POLN, SPON2, SELENON, SPP1, IMPACT, TSKU, MRPS6, KCNC3, MAP2K5, PRDM16, PIK3CA, BDKRB1, TSPO, YY1, WDR45B, PRKCE, INSM1, SP1, SLC16A12, LRP2, RARRES2, IDE, SORL1, RAD52, ZNRF2, SHLD3, SMO, CSNK2A2, GTF2B, CLPB, TCTN1, PDE1C, GLUL, NPFF, ROBO3, PIWIL3, CERS2, PLOD3, CRY1, CARD11, MLEC, PINX1, MFAP4, HEG1, MEPCE, WDR11, TACR1, PDE4B, SCN2B, TERT, ENDOU, CEP126, CLASP2, SNRPD1, LIPG, HPRT1, CDKL5, FOXF1, HMX3, IDO2, RFTN1, CLCNKB, GALK2, POLA2, RCC2, IRGM, DGKZ, ASRGL1, BSG, LY9, JAM2, CEP295, SMCHD1, PLXNC1, EXOSC10, IL17F, SMYD3, VPS13C, CCL23, SLC17A7, ITGAD, EGR3, RAB35, GHSR, P2RX3, OSBPL3, CXCL9, CHI3L1, TSPO2, HSF2, TMEM79, ATP6AP2, CACNA1B, GREM1, TACR2, RESF1, WWTR1, EPHA8, CPA1, PODXL, GPR12, SASH3, RHBDD3, H2AC25, EDN2, FOXD1, LARGE1, XRCC3, GNAI2, KAT8, RTN4R, NR2E1, DSP, B3GAT3, S100A14, SNAP91, RAB11B, VIL1, C9orf72, GBX2, DTX1, CDC42, ANG, HTR1B, UIMC1, SOX17, GOLGA8J, BLTP2, HLA-DMB, COPG1, PEX16, EPS8, GMCL1, MCC, RASAL3, EGFL7, FABP1, SLC35D2, CRNN, MOB3B, RAB8B, VPS4A, GABRD, MZB1, STK39, SH3RF1, CD86, MSRA, CIBAR1, TOMM20L, CENPI, TUBB, CAAP1, SCIN, RAX, PCSK1N, CDC50B, SEPTIN2, TNFSF11, CACNB2, NECTIN2, IL36A, HOXA7, FASLG, PRPS1L1, HES6, MYD88, EIF2B3, TIMP4, TRIB3, FARP1, CROCC, TAF7, PYDC1, GDAP1, NFATC4, CBX8, FBXO9, BRCA1, EPPIN, CPAP, STXBP5, FKBP1B, SUN2, DRG1, PARVB, CETN2, FCGR2B, POLG2, IGF1, RUFY3, PRKAA1, ELP3, TAF15, SUSD4, COMP, IL21, KHSRP, GRIA1, E2F1, CISH, CREB3L3, HEXIM2, ESCO1, DIS3, REC8, KIR2DS2, CENPC, ATP13A1, NDUFS7, NCOA1, ATP6V1C1, LOXL3, SHANK2, EXOC2, KPNA6, CEP295NL, SLC38A8, TIPIN, SOCS3, CNOT4, MSRB1, HLA-G, DUOXA1, SPSB4, NR1H4, METTL14, EXOSC6, MED13, VPS8, MYO9B, CCNT2, NKD2, SPHK2, CCL3, NRP2, SLC2A6, TMTC4, PTGS2, GTF2H5, MTM1, CSNK2A1, YTHDF1, GPR27, DCUN1D5, RFNG, IL15, LRP8, SCN1B, ATP5MC2, BMP2, SMAD7, IL18R1, PRNP, RING1, YBX2, CTSA, CCDC125, S100B, TGFB1, SLC9C2, KCNIP1, CLIP2, BCL2L12, IL36R, RBM4B, PFKL, NFIA, SPRED1, UNC119, BTRC, MPC2, NKX2-2, LRRTM2, KCNK17, NOP53, NEFH, CDK20, PDLIM2, NHERF4, EDN3, TSPAN8, TM2D3, HBB, CCNI2, KCNB1, PGF, CAMK2N2, BAX, ERCC1, C2CD3, KCNE2, RAB12, KIFAP3, ERN1, HESX1, SSH1, CFI
